Paper: PMC13748815
Gene lists read by software from the paper's tables and supplementary files (Rummagene). Names were converted to human gene symbols, whatever the organism studied; row order is not kept.

Column: v1.xml-TABLE_2-Druggable_gene
Genes (5): BTN3A1 PSMB9 MAPK3 MST1 SIGLEC9
